Gene lists read by software from the paper's tables and supplementary files (Rummagene). Names were converted to human gene symbols, whatever the organism studied; row order is not kept.

Genes (8): GANAB GUSB HPRT1 MORF4L2 RPL36AL RPN2 SLC25A3 TMBIM6
Column: 41598_2025_Article_4721.nxml--Gene

Genes (19): ATP5F1C B2M COX7A2 GANAB GAPDH GUSB HMBS HPRT1 MORF4L2 NDUFB10 PRELID1 PRKCSH RPL36AL RPN2 SLC25A3 TMBIM6 UBA1 UBA52 YWHAZ
Column: 41598_2025_4721_MOESM1_ESM.pdf-0-Gene

Genes (20): ATP5F1C B2M COX7A2 GANAB GAPDH GUSB HMBS HPRT1 MORF4L2 NDUFB10 PFDN5 PRELID1 PRKCSH RPL36AL RPN2 SLC25A3 TMBIM6 UBA1 UBA52 YWHAZ
Column: 41598_2025_4721_MOESM1_ESM.pdf-1-Unnamed_0

Paper: PMC12170879
